Gene lists read by software from the paper's tables and supplementary files (Rummagene). Names were converted to human gene symbols, whatever the organism studied; row order is not kept.

Genes (9): CD274, LGALS9, NANOG, CD86, POU5F1, CD47, CEACAM1, CD80, SOX2
Column: CAC2-45-1706-s001.pdf-6-Gene

Genes (10): PIK3C2B, ITGA6, ATP2A3, PHGDH, PDGFB, ITGB4, LOX, IGF2BP3, IRF9, ANXA11
Column: CAC2-45-1706-s001.pdf-8-Gene_symbol

Paper: PMC12728491
